Source: Rummagene, which extracts columns of genes from supplementary tables. Genes are given as human symbols even where the study used another organism, and not in the table's order.

Genes (302): ACP3, ACSL1, ACTA2, ACTN1, ADAM12, ADAM19, ALDH3B1, ALOX5, AMPD3, ANGPT2, ANGPTL4, ANPEP, ANXA1, ANXA2, ANXA4, AP3B1, ARAF, ARFRP1, ARHGAP29, ARPC1B, ARSJ, ASL, B4GALT1, BACE2, BATF, BAX, BCAT1, BCL3, BDKRB2, BLVRB, BNC2, C1QTNF1, C1R, C1RL, C1orf54, C5AR1, CA12, CASP1, CASP4, CASP5, CASP8, CAST, CAVIN1, CCN2, CCR5, CD14, CD151, CD2AP, CD4, CDCP1, CEBPB, CECR2, CHI3L1, CLCF1, CLEC2B, CNN2, COL1A1, COL1A2, COL4A1, COL4A2, COL5A1, COL8A2, COLEC12, COPZ2, CSTA, CTSB, CTSC, CTSZ, CYBRD1, DAB2, DCBLD2, DEF6, DLC1, DOK3, DSC2, DSE, ECE1, EDEM3, EFEMP2, EFNB2, EHD2, ELF4, EMP1, EMP3, ENG, EPAS1, ESM1, FAM20C, FBN1, FCGR2A, FCGR2B, FES, FGFR1, FGFRL1, FGG, FHL2, FHOD1, FLNA, FLT1, FMNL1, FNDC3B, FOLR2, FOS, FOSL2, FURIN, FXYD5, GANAB, GCNT1, GGN, GNA15, GRN, HEXA, HEXB, HFE, HK3, HOMER3, HRH1, HSD3B7, ICAM1, ICAM3, IFI30, IFITM2, IFITM3, IGFBP6, IL15RA, IL1R1, IL4R, IQGAP1, ITGA1, ITGA3, ITGA4, ITGA5, ITGA7, ITGAM, ITGB2, JUNB, KDELR1, KLF16, KYNU, LAIR1, LAMB1, LAPTM5, LCP1, LCP2, LGALS1, LGALS3, LHFPL2, LIF, LILRB2, LILRB3, LOX, LRRFIP1, LTBP1, LTBP2, LY75, LY96, LZTS1, MAFB, MAN1A1, MAN2A1, MAN2B1, MAP2K3, MAPK13, MFSD1, MGAT1, MGST2, MMP14, MRC2, MS4A4A, MSR1, MVP, MYH9, MYL9, MYO1F, NCF2, NCF4, NCSTN, NOD2, NPC2, NRP1, NRP2, NUCB1, OSBPL3, OSMR, P4HA2, PAPPA, PDGFA, PDGFC, PDGFRB, PDGFRL, PDPN, PHF11, PI3, PLA2G5, PLAU, PLAUR, PLEKHF1, PLK3, PLS3, PML, POLD4, PROCR, PTGER4, PTPN22, PTPN6, PTPRC, PYGL, PYGO2, RAB11FIP1, RAB27A, RAB32, RAB34, RABGAP1L, RAC2, RBKS, RBMS1, RELB, RHOG, RRAS, RRBP1, RUNX1, RUNX2, RYR3, S100A11, S100A13, S100A4, SALL4, SAT1, SCPEP1, SEC24D, SERPINA1, SERPINE1, SERPINH1, SFRP2, SFT2D2, SGSH, SH2B3, SHC1, SIGLEC7, SIGLEC9, SLAMF8, SLC10A3, SLC11A1, SLC12A9, SLC16A3, SLC39A8, SOCS3, SOX2, SP100, SPRED2, SPRY1, SPRY4, SRPX2, ST14, STAB1, STAT6, STXBP2, SWAP70, SYNGR2, SYPL1, TAGLN, TCIRG1, TEC, TES, TGFBI, TGFBR2, TGOLN2, THBD, THBS1, TIMP1, TLR2, TLR4, TM9SF1, TM9SF4, TMBIM1, TNC, TNFAIP3, TNFAIP8, TNFRSF10D, TNFRSF11A, TNFRSF1A, TNFRSF1B, TRADD, TRAF6, TRIM22, TRIM38, TRIM47, TRIM56, TRIP10, TRPM2, UAP1, UCP2, UGP2, UNC93B1, VAMP5, VDR, VIRMA, WIPF1, WWTR1, YAP1, ZNF217, ZYX
Column: fonc-11-726745.nxml--MES-gene
Caption: were obtained by constructing the co-expression networks with 303 MES-related mRNAs (Figure 1C and **Table 2**)  Correlation between the MES-related lncRNAs and MES-related genes in gliomaBCL3SP100PLAUREMP3RAB34EFEMP2PDPNTIMP1PLK3SCPEP1CASP4RAC2LCP2SIGLEC7FCGR2ATNFRSF1BTRIM38PTPRCESM1ANXA1ZYXTESS100A4RAB32ANGPT2CHI3L1ADAM12HSD3B7FAM20CRABGAP1LMGAT1HFENPC2C1RTCIRG1C1orf54ANXA2PYGLNCF4BATFFESSAT1CECR2TMBIM1SWAP70LGALS1LCP1CTSZS100A11LAPTM5CASP1VAMP5ASLCASP8MMP14CSTACEBPBALOX5MGST2UNC93B1SLAMF8SRPX2SERPINA1SLC10A3TRADDGRNSHC1PLAUCOL5A1LAMB1COL4A2TNFRSF1AMSR1DOK3SERPINH1CD151FGFRL1MS4A4APTPN6FXYD5SIGLEC9UCP2IQGAP1CASTLGALS3CLCF1MYO1FCD14ACTN1OSMRCOL4A1RBMS1SOCS3MAP2K3SERPINE1SEC24DCOL1A2RUNX1ARSJLOXITGA5HEXBSLC16A3TGFBICOL1A1ITGA1FNDC3BLIFZNF217OSBPL3PLA2G5LHFPL2CLEC2BCD4RRASSYNGR2STXBP2CCR5NCF2DEF6LY96C5AR1GNA15RHOGSLC11A1CTSBEFNB2ITGB2FHOD1FCGR2BTNFAIP3ECE1KLF16COL8A2IFITM2CTSCVDRRELBRAB11FIP1PROCRPMLCYBRD1PI3BLVRBKIAA1429EMP1NRP1HOMER3HRH1LAIR1TRIM22COPZ2NOD2UAP1ANGPTL4LTBP1TLR2STAB1ARPC1BFBN1SGSHTNFAIP8ST14MYL9ITGAMTECMRC2S100A13IL4RRUNX2PTPN22ACTA2KYNUTGOLN2P4HA2POLD4RBKSANPEPWIPF1ELF4LILRB2ITGA3MAN1A1MAFBCA12HEXASYPL1LZTS1ARHGAP29STAT6FHL2MFSD1LRRFIP1GCNT1DCBLD2ACSL1PLEKHF1ITGA7BDKRB2JUNBPTGER4ICAM3AMPD3UGP2DLC1ACPPDAB2MYH9THBS1FMNL1TRIM47TNCCASP5IL1R1SALL4MAN2B1C1RLWWTR1FLT1NRP2MAPK13PHF11TRIM56MAN2A1PLS3B4GALT1DSESLC39A8ALDH3B1ARAFSPRY4EDEM3LTBP2TGFBR2GGNMVPDSC2TLR4THBDENGFOSL2LILRB3FURINBACE2ICAM1PAPPASH2B3FGGFOLR2EHD2ITGA4EPAS1PDGFACDCP1CD2APTAGLNC1QTNF1TRPM2YAP1BNC2PYGO2TNFRSF10DRRBP1RAB27AANXA4SLC12A9LY75FLNAIGFBP6IFITM3PDGFRLSFT2D2IFI30CNN2RYR3HK3TNFRSF11AIL15RAPTRFNCSTNNUCB1SPRY1GANABARFRP1SOX2ADAM19TM9SF4TRIP10KDELR1FGFR1TM9SF1TRAF6AP3B1BAXSPRED2PDGFRBCAT1CTGFFOSCOLEC12SFRP2PDGFC

Paper: PMC8446619
